Paper: PMC11973179
Gene lists read by software from the paper's tables and supplementary files (Rummagene). Names were converted to human gene symbols, whatever the organism studied; row order is not kept.

Column: 41598_2025_96681_MOESM2_ESM.xls-Supplementary_Material_1-Supplementary_material_1_warfarin_drug_related_genes
Genes (91): AKR1B1, KDR, PCSK7, IMPDH2, EPHX2, MALT1, TYK2, PLK3, PDE1C, CDC25C, GPR55, KDM4A, CHRM4, CYP2C9, LDHA, EIF2AK3, EGFR, MMP13, BCL2A1, CHRM3, ASAH1, MIF, ALPL, KMT5A, GRK2, PARP3, AOC3, ADORA3, CFTR, CHEK1, JAK2, ALDH3A1, JAK1, AKT1, ADORA2B, FLT3, TNKS2, METAP2, CHRM1, SHBG, MAPK1, PLK1, GPR35, CA9, IRAK4, MAPK8, PTGS1, PIK3CD, SIRT2, WNT3A, ADORA2A, NOS2, KDM5C, GPR18, KDM5B, CASP7, CDC25B, PTGS2, IGF1R, TACR1, HSD17B3, PIM1, GSK3B, PIK3CB, MYLK, BACE1, CCKBR, PLCG2, CNR2, CLK4, DRD4, CDK2, PYGL, CDC7, CHRM2, LRRK2, SRC, CNR1, HMOX1, CHRM5, CASP3, MAPK9, PARP1, CDC25A, PDE9A, PRKDC, KDM4B, FGFR1, NQO1, CASP1, MKNK1

Column: 41598_2025_96681_MOESM2_ESM.xls-Supplementary_Material_2-Supplementary_material_2_vestibular_dysfunction_related_genes
Genes (2362): SLC25A11, TUBB3, CALR, ELOVL1, TPP1, MYO1B, NFIX, PDGFRL, IGF1, FOXD4L6, HMX2, RBM8A, CACNA1H, S100B, EIF2B3, SYT1, PIBF1, EEF1B2, NDUFS2, TP53, MARS2, RPE65, SALL2, HMX1, CASZ1, POLRMT, NDUFS6, COX10, SYT2, CYP1B1, PHF6, ABCC8, RAG1, TIMM8B, MT-ND6, FLT1, GLRX, CPS1, MTG2, IFNG, MEN1, NOTCH4, LRTOMT, APOE, PXN, PIGO, MDH2, SI, SLC2A9, C11orf65, L2HGDH, PRNP, FGF1, SRD5A3, ENTPD2, EARS2, ATL1, DOCK1, RND2, PPP1CB, MED25, CALCA, GLI3, GAL, RAC2, SYT7, TPO, TOMM40, PTGS2, MLH1, TMOD4, OSBPL1A, LZTFL1, TMPRSS3, TIMM21, EDARADD, KLHL7, NIPAL3, ATP5F1A, CDKN2D, ATCAY, VSX1, OXR1, SOS1, MYO5A, DUSP6, SIX5, EPHB2, PLEKHG4, ADSL, DLST, SYNJ1, GBA1, DARS2, NDUFB11, C9orf72, APAF1, LSM11, RECQL4, ABR, GPR161, RPGR, CALM2, WBP2, ATP5F1E, FAR1, PRPS1, ROM1, GOSR2, BCL7B, CLCN7, ATP2B2, MCPH1, MYO5B, CEP290, MICAL1, DNM1L, FGF8, RASA1, EGFR, THRB, MSN, CEP41, ATXN8, MARS1, SLC17A7, GRXCR2, EFEMP1, HCN1, MBTPS2, CNR2, TRPV1, CLCN2, GDNF, ELN, GABPA, NOS2, SCN8A, MINDY1, NOS3, ADPRS, CALB1, UBE3B, FMR1, CD99, ATP1A1, TUFM, CNTLN, MAG, SH2D1B, DCX, PRICKLE2, DSTYK, TACR3, KCNA3, L1CAM, ALG2, MARVELD1, PLLP, VSNL1, SURF1, BTK, CNKSR2, CIMAP3, ABHD12, IMPDH2, SMN1, EYA1, CTNND1, PEPD, NALCN, MKS1, SLC12A3, ARHGEF2, NDUFV1, CWF19L1, KCNJ3, MTRR, QDPR, FOXC1, ENPP1, GP6, IFT27, ESCO2, ERVW-1, PKD1, SERAC1, PROKR2, LARS2, OPA3, HDAC8, AMOT, SETD5, PRPF8, BCS1L, DNMT3A, OCA2, ETFA, CEP192, MECP2, CEP78, HPS3, NR3C2, AIFM1, TNNT2, OTUD1, TANGO2, NGF, APC2, PEX14, PSMC4, PDE6H, KIT, TRAK1, MERTK, LATS2, AIMP1, SSBP1, BMP7, ALS2, BBS12, C4A, CCN2, POLG2, CFTR, PRKCB, PRKAG2, CPLX1, PROM1, OPA1, CABIN1, RNASEH2A, MBP, CAV1, TGFB2, BUB1B, MT-ATP8, CUL3, HRH1, SLC30A8, ASAH1, IQCB1, NEUROG1, THPO, GTF2IRD2, AQP6, CHIT1, FOS, XRCC1, CKMT1B, P2RY12, ALG3, SLC4A2, JAM2, USP53, ITPR3, SCO2, PAX7, CDHR5, TARDBP, CAV2, LUZP1, PITRM1, USP4, MYO6, ADAM9, AHR, CHRM1, RTN4IP1, SLC24A5, MANF, FOXG1, TWNK, DNM1, MYH9, RAB10, ARHGEF18, RNASEH2C, STAT3, TBX1, OTX1, GCGR, COL4A3, DMD, SOD2, FIGN, TM2D1, SLC1A1, EPG5, CERKL, ANKRD11, AR, SLC6A4, GNAT2, KLRC4, CLCNKA, LTBP1, NRL, HOXA13, MED12, ECD, RBP1, USP48, LMNA, NR4A2, PRR9, NPC1, FGF3, LZTR1, GABRA5, SATB1, SEMA3E, ACVR1, GRIN2B, JUP, FKRP, ACAN, ASB10, P2RY6, ALG8, SLC24A1, WDR11, VWA5B2, SLC7A14, IL10RA, TMPRSS5, CLPB, VPS13D, BCL2A1, CLPP, UCHL3, CLCN3, SCN9A, RFX1, TIMM13, SLC4A11, MAN2B1, HUWE1, KIF1C, TG, TPK1, SAG, CNTNAP2, ATP11A, ZNF335, SNAI2, PLD3, GNB4, ZNF22, CHERP, TCF7L2, CYFIP2, GABRB2, PLA2G6, SYP, FMC1, BBS4, AP4E1, BLOC1S4, RBL2, CLPX, POU4F1, ACD, MTHFR, GLUD1, CP, TCHP, BAZ1B, TPH1, ATXN2, ELMOD3, SACS, OTOP1, DLX6, BBIP1, DEGS1, GJA5, BAK1, SLC26A7, DHDDS, TRPV4, PRDM13, PANX1, ATF6, ETV5, TYR, HPRT1, BMP8A, RAF1, TNFRSF11B, FOXP2, ST8SIA2, BBS7, MED23, MKI67, KRT14, MAP3K7, USP7, GTF2I, CADM1, GABBR1, TRPC1, COPS5, IRS1, ESRRB, TNFRSF11A, ADIPOR1, RNASET2, PHGDH, TMEM218, EFNB2, BMP8B, SNAPIN, HIC2, MINAR2, MRGPRX3, VTI1A, CLDN9, NOD2, TBCD, ARNT2, ATP2B3, TNNI3, GIPC3, ARX, ESPN, RBMS2, IFNGR1, GNAQ, CLRN1, PEX2, RPS20, KMT2D, RPS6KA3, HPS5, HPDL, DMWD, TTBK2, HDAC9, SAV1, EMX2, KLC2, SPEM2, GLA, DVL2, LETM1, LARGE1, NDUFS1, USP13, IGF1R, MICOS13, GRSF1, FGF12, ZNF513, SOD1, NUS1, KIF7, RPSA, DPM1, CCDC88C, DRD2, ADAM22, FANCG, CNNM4, FDX2, DARS1, INPP5E, GJA8, PIGA, DBH, SRY, MAPK8IP1, BRAF, WARS1, DDI2, AXIN1, A2ML1, TFB1M, SLC26A11, WDR73, SPTBN4, PIGT, EYS, SOX10, EPOR, SLC13A5, DES, ANKRD24, CHAT, SCD, PTCD3, EXT2, KRT84, GPR143, ARSA, ATP6V1A, HIPK3, LHFPL5, ATM, SYNRG, SPAST, POGZ, DAPK1, CDKAL1, KANK1, SLC9B1, EML1, PRKD1, LAMC2, MED30, MCOLN1, APP, ALG1, BCL2, KCNH2, DCC, ALDH7A1, GRK1, DNASE1, MRE11, SLC9A7, GLP1R, SEMA4A, SLC4A5, USP8, HLA-DQB1, ATN1, TINF2, SMC3, PDGFB, EPO, TGFA, FN1, CD164, SMPD1, ATP12A, INPP5K, SMARCE1, RDH12, OTOF, TMEM240, DRP2, AIP, HSD17B4, AHSP, STX16, CD40LG, USP14, KCNAB2, SLC52A2, SLC26A6, GRHL2, NKX6-2, UGP2, OC90, ATXN7, NR2F1, ALG13, PPP3CA, CDHR1, MCM5, EIF2AK3, APOH, NPM1, RDH11, FBLN1, NPR3, GRIA4, TPCN2, ZFYVE26, MLXIPL, FUT2, UNC45B, TFEB, CLRN3, GNB1L, PARS2, LUC7L2, DEFA1, HSPB2, KCNE1, HPS6, NEFM, EDNRA, CD68, SMARCB1, PMPCA, FIP1L1, E2F1, BACE1, BEST1, CEP164, SCN2A, CTSC, B9D2, STX1A, MAP1B, DEMA1, SUFU, SOST, PTHLH, NFIC, GRIA2, MEF2C, NOP56, SCN1A, HNRNPH1, SYT14, SPART, E2F5, NRTN, RELN, MPND, GJB1, IL1B, HTR6, IER3IP1, HPS4, MPDZ, MME, NIPBL, MVK, SLC25A20, PTGS1, LRBA, KDM1A, P2RX2, MYO7B, KIF11, DUOX2, GRM7, CHD2, BBS5, MUC1, ROBO3, ANKS4B, APOD, SLITRK2, PDGFA, IFT74, PTPRJ, KRTAP2-3, SLC36A2, UNC80, LRAT, ISCA2, CCDC50, VIM, ACE2, DEPDC5, SCN4B, RPS6, PYCR2, CD4, OTOG, HNRNPA2B1, USP9X, TMEM132E, CCR1, EGR2, CLCN6, MYO3A, ITGA5, PFN2, PCDH15, NDUFS8, MUC5B, TNC, PPIA, NKX2-6, SPAG8, MYO15A, COPG2, BAX, CDHR2, PEX10, FLRT3, GFM2, NOTCH2NLC, NCAM1, EPS8, TOMT, MIF, OTOGL, DHCR7, EPHX1, SLC52A3, CASP10, ABCA7, SDHB, EIF2B1, PSAP, DAB1, LRP6, NT5C2, NUP62, MYH14, OSBPL8, NR4A3, WNT7A, GPAA1, PBX1, IVD, DUOXA2, TELO2, IDH1, SLC20A2, ATF2, MAP2, GOLPH3, AVPR2, TRPM1, ERCC3, OSGEP, TARS1, PRKCA, NR2E3, NOX3, RP1L1, METTL27, HEXB, FBXL4, COL4A2, CLDN11, SLITRK6, CEP85L, DMXL2, GALNS, TMPRSS2, SCN5A, DCDC2, BBS1, RFX6, TET3, CCDC85A, PMM2, ENG, CAMK2B, ATP5F1D, GRM6, ARV1, TP73, CHUK, SLC12A1, VWF, FKBP6, NAA10, SLC7A11, CABP4, DLAT, TBCK, ERN1, CSF1, GABBR2, QARS1, LIPA, TIMM29, TYRP1, TP63, TMEM127, NAGLU, CEP104, PEX12, NAGA, MPL, S1PR2, ARL6, HMGA2, TPM1, STMN2, FLRT1, CNGA1, PTPRC, CCDC28B, ARSG, FOXI1, CBY1, COQ8A, MARVELD2, SRF, VCP, GUSB, CENPB, NXNL1, PRKRA, ATP8B1, OGT, SLC4A7, LYST, SMARCA4, PAX5, TMEM138, CYBA, TSPAN12, TRPV6, RASSF1, NOG, TRMU, RP1, ITPR1, MPLKIP, CACNA1F, MYC, MRTO4, SKI, CASQ2, CALM1, TFRC, CLIC5, EIF2B4, VRTN, AP3B1, GRIK2, OTUB1, KCNJ2, KCNK1, MED12L, TKTL1, PRDM16, RNF113A, S1PR3, MAPK3, CEP120, CHCHD10, B2M, USP30, RAC1, F3, ATP1A3, PDPN, COL18A1, PNKD, HOXB1, ATP2B1, PEX16, KLHL15, CACNA1A, PSMD7, GPHN, OPN1LW, SPG11, GRB2, EIF2S3, SYNE1, FOXE1, PRPS1L1, UBAP1, KCNQ2, REEP1, WLS, SLC15A2, BECN1, TK2, TNFSF11, NMNAT1, SALL4, TBC1D24, HSPB1, GRK7, IDUA, POLR3B, NDUFS3, ADGRF1, TSHZ1, PPP2R2B, P4HA2, BBS2, RBP3, GNB1, USP20, ACO2, MAZ, GPSM2, CLDN16, KIF1B, LAMA5, ARL5C, PEX13, SHH, ATP6V1B1, SLC9A1, PRRT2, HGSNAT, SLC1A2, UBAC2, HAAO, CDKN1B, AQP4, PSMD4, POLR3K, NFKB1, TMPRSS4, GRIA3, CBL, FRMPD4, DLG4, GRXCR1, EIF4A3, ECHS1, STAT5B, H2AX, CACNA1D, GUCA1ANB-GUCA1A, GUCY2D, PPARG, KCNN1, STAMBP, FDXR, WNT5A, NCF1, DYNLRB1, UBA5, VHL, SNAPC4, TIMM50, POLDIP2, CLTC, GABRB3, SLC4A1, CLDN6, SPNS2, ASL, EDIL3, VCPIP1, KCNB1, GNAZ, CNGB1, PIGG, TRIM44, ANKH, FAS, USP22, GPX1, CHRM2, RERE, TTR, UCHL5, NUP54, PSEN1, FANCA, PUS3, CHRNB2, TRAF7, ATRIP, NOTCH3, DKK1, TRAPPC11, FSCN1, MCM2, NDUFA1, ASCL1, LYRM7, SEC24B, DTNBP1, NSD2, RABL2A, PXDNL, ERICH3, IL2RB, FGFR2, VEGFA, CAMK2G, ESR1, MSRB3, USP45, FUCA1, TH, MGAM, CYYR1, GNB3, VWA5B1, TFB2M, COQ9, FGF2, HEY2, KL, MRPL12, ZP4, KIF5A, GLIS3, PITX2, AFF3, NR3C1, ACTN4, MT-ND2, KCNQ4, ECEL1, SLC25A53, BCOR, LAMB2, ABCB7, NRP1, GATA6, FADS1, MAPK8, AGRN, LCA5, SH3TC2, SEMA3A, ZUP1, RAP1A, TOPORS, EDN3, PAX2, ARR3, CASK, SLC12A2, GNAS, EPHA2, MAF, CSPP1, POLR1C, SH2B3, HOXA11, ANAPC15, LATS1, CACNG2, PEX19, NRM, GJB4, PARP1, GAN, MSX2, TBP, NDUFAF8, KIAA0586, SUPV3L1, SYNE4, GFER, DTNA, MAPK10, NES, DDR1, KCNN2, MYL2, CARS1, PHEX, TRDN, CYP27A1, CHRM3, BLOC1S5, F5, SLC26A5, ELOVL5, GTF2E2, TLR4, TMEM126B, TTPA, HRH3, MOB1A, ATP6V1B2, AHRR, HSPG2, CARD16, SNX10, MPO, CDC16, PLEKHB2, SMARCC2, CASR, RYR1, RXRB, COCH, NEFL, TTLL5, LTF, POLR2F, TIMM10, KCNE2, BLOC1S6, HSPA5, TMEM128, CNNM2, NFE2L2, HSPA9, TWIST2, ABCA1, CABP2, FGF14, FANCI, SLC17A5, STIM2, SPG7, CCDC40, HGF, BCAS3, FARS2, LOXL2, LAMP2, EPB41L3, KRAS, SLC26A9, THBD, CDH23, PBRM1, SLC33A1, PGAP1, GABRA1, SUN1, IQSEC2, SMPX, JPH3, CACNA1E, COBL, HSPA4, KMT2A, SREBF1, THG1L, CLN3, ASH1L, PCARE, SLC5A6, ERLIN2, SDHD, PLS1, PLOD3, UBC, GLB1, H3-3A, PEX7, TTC19, MYO9A, FOXC2, EXOSC3, SCLT1, TMIE, SSTR1, WDR1, GJA1, ACTC1, POU1F1, LHX3, SERPINI1, MPZ, USP2, NCF2, HMGCS1, MMP23B, NOXO1, EIF4E, AP3D1, MTOR, CAPZB, TMEM203, ATOH1, TMC2, PDSS2, SLC6A2, PDE6A, KIAA0753, RAB39B, RAD21, LPO, ERCC5, NSD1, PNPT1, GFAP, DOK7, FKBP4, AMBP, TECTB, DPP4, PEX11B, KITLG, SEBOX, PIK3R5, HARS1, BRAT1, MKKS, TNFRSF9, HNRNPH2, UMOD, NTN1, RILPL2, PRPF3, AQP2, EPHA4, DIAPH1, PTEN, ERVFRD-1, PRPF6, SYNJ2, PEX6, AGA, LONP1, U2AF1, GAS1, HNF1A, LRRK2, BRCA1, SHANK3, AIPL1, TGFB1, RTN4, USP19, AGXT2, LDLR, TAF1, AFG3L2, ATP8A2, KCNJ11, PDE6C, DPAGT1, NDUFB9, ARTN, REEP6, RFC2, KCNJ13, SDHAF2, KIF13B, EXOSC9, MRPS34, GNA11, LRPPRC, TPRN, HTR1A, BDNF, DNAH8, HTR1D, GJB3, SCARB2, NPHP1, ESRP2, RB1, BBS10, HES1, ELOVL4, GAD1, NUBPL, RNMT, TDP1, LMNB1, KIZ, ARB2A, KDM5C, SLC26A8, KLB, CUX2, CIB3, PHYH, ASPA, DGCR8, RNASEH1, MYH15, SMN2, DCAF8, CD44, CHRNB4, ARID1A, CNGB3, GRIN2A, OSBP, PCDH12, GPRASP2, PAX3, CCDC117, CDH17, PALB2, SDHA, CRHR2, SMC1A, ELMOD1, RRM2B, CAMTA1, SMO, MOCS1, HOXA1, SLC9A6, KCNJ5, PRND, KRT10, ALMS1, LRP2, BBS9, PEX1, MGME1, NDUFS7, BMPR1A, COX15, SLC4A8, PSPH, FOXH1, OMP, PPP1R14A, CTSA, SDHC, TECRL, LRRIQ1, TKTL2, BANF1, WDR35, PHF3, LGI2, GFRA1, RDX, PLAU, SNRPN, POMGNT1, SLC26A2, VDR, RPS27A, ARHGAP29, TSHR, VPS37D, RRAS, CLCN1, DPP6, MTRFR, EXOSC5, CYP19A1, COQ5, PDP1, GALC, SOX3, RAD51, DNAH5, CDK14, CHCHD4, ROBO1, FRMD7, DNA2, MYD88, PTF1A, TMTC4, SDCBP, YARS1, CYCS, FSCN2, EYA4, EEF2, BCR, TIMM10B, TGIF1, DNMBP, SLC6A3, CAV3, KRTCAP3, PDSS1, ALAD, NPC2, USP5, MPDU1, TPPP3, APC, SCN2B, KCNC3, RPGRIP1, FBXO38, FURIN, CAPN1, NDNF, DNAAF10, RHOA, TMEM216, XBP1, LIG4, NUP155, ZNHIT2, NCS1, KCNA1, CST3, E2F4, HIBCH, NHLH2, SOX9, PRICKLE1, OPHN1, PTH, RAB8A, GJC2, POLG, PJVK, TSPAN1, KIF2A, COG4, GOLGA2, YWHAG, FLG, ATP6V0A4, VAMP1, TULP1, ATG5, MAD1L1, PEG3, CISD1, KRTAP3-2, CSK, WWOX, SCAPER, TRAF6, NDUFAF1, FANCC, PCDHGC4, GATA5, LMX1A, TUBG1, KLHDC7B, SLC5A7, TIMM8A, TNFRSF1A, MCIDAS, ZFYVE27, KDR, LAMA1, PCYT1A, PANK4, SLC5A5, CHD8, TIMMDC1, FANCF, ACOX1, PPIG, ABCB1, ERV3-1, IFT25, NAXE, NEUROD1, MAX, ABCC9, RD3, MYH7, RP2, SIX3, SLC25A13, GABRD, ADRA1A, HERC2, VPS33A, PEX5, GFM1, ERCC1, HTRA1, DNAH11, RFX2, PNPLA6, IAPP, PSMD14, SGSH, ZDHHC24, MTPAP, FMC1-LUC7L2, PEX26, GDF6, FGF10, THRA, MITF, GUF1, RAP1B, ATP13A2, CELSR1, SLC2A2, SLC35A1, GUCA1A, GSDME, OLIG2, MT-ND1, MTFMT, NGFR, AKT1, KIDINS220, DLL1, ELF2, KCNE3, IYD, SALL1, FOLR1, MSX1, CCND1, S100A1, BCL2L11, GAA, SLC12A5, SPTBN1, UQCC3, EEF1A2, ARID1B, HIKESHI, EPRS1, FOXP1, CACNB4, TMEM43, CRLS1, TGM6, VPS41, RIPOR2, GSTP1, IMPG1, IGBP1, ST8SIA4, COL1A1, COQ6, NPPA, SLC6A5, RPL36A-HNRNPH2, YAP1, ROR2, GTF2H3, SLC6A6, TCTN3, LAGE3, PIK3CG, PSIP1, RARS1, ESR2, POU3F4, IREB2, FGF9, HACE1, NDUFA11, ACTG1, PCDH11X, MYL4, DNM3, CAMSAP3, AVP, EPHA1, MAPK8IP3, ARG2, TMEM270, PLA2G2A, EP300, SLC16A2, SLC17A8, PORCN, TUBB4B, IFT81, FOXL2, FAM161A, PCYT2, IFRD1, NEFH, RFX3, SLC26A3, DPYD, FBXO28, LRP5, SPTBN2, ADGRG1, TNFRSF1B, MGMT, GRM1, RNF170, SPTLC1, ATP6V1E1, PRKAR1A, RGR, PLCG1, CHM, ISL1, DCAF1, IL34, OTX2, SPATA7, FGF17, ADGRV1, SHOC2, DVL1, FBXO31, HOXA2, ABCA12, CD274, WDR45, GRIN2C, NDUFB3, SOX2, CLP1, SIGMAR1, KCNQ1, EZR, CEP250, SDHAF1, WWC1, KCNC1, EIF4G1, GABRA3, AP1G1, GJB2, LAMP1, PI4KB, CC2D2A, OTUD5, CACNA1I, IFT140, FXN, DIO2, KARS1, CREBBP, IVNS1ABP, FZD6, PURA, SDCCAG8, SHANK2, HEXA, HSPD1, USHBP1, AGK, ADO, ERAL1, MFN2, GBX2, ACHE, COL11A2, VANGL1, STUB1, IMPDH1, GFI1, NF2, DZIP1L, CD99L2, FGFR1, B3GAT2, CTSL, ZNF469, CSRP3, NUMA1, WFS1, FBN1, AHI1, NLRP3, RILPL1, PRKDC, GRIN1, DLX5, ARMC9, ATP5MK, NABP1, HERC1, WDR19, NDRG1, SLC17A6, ARSB, ESRP1, HNRNPA1, CTXN3, IFT88, ADA2, RIMOC1, MEFV, RBPJ, NSMCE4A, IFI27, CALD1, RFK, SPP1, PEX5L, FASTKD2, SLC38A3, CFAP410, TRPA1, MAPK1, PNOC, DCT, ZBTB16, SLC19A3, FLI1, TIMP1, SETX, SLC25A24, HAND2, ANK2, WNT3A, LRRC56, BEAN1, DNMT3B, AARS2, CCER2, EPB41, MECOM, FOCAD, PIP4P1, RXRA, PLAA, RPL27A, ATXN3L, TFDP2, B4GALNT1, DOLK, DDIT3, CCDC141, ERBB3, PANK2, CRX, PRSS12, SLC25A1, NSFL1C, MMP2, COL1A2, PAX8, CHRNA4, NRG1, TREX1, ATAD3A, NDUFAF2, ANO1, CLIC6, DOCK2, IFT172, PRDX3, BMP4, F9, COL4A1, CD8A, CKB, CXADR, SIX6, IL6, WDR72, OGA, NOTCH2, STK36, LIM2, SPRY4, ERCC8, GYG1, HS6ST1, CYP1A1, SUN2, ATP1A2, NDUFV2, CROCC, CTSD, NRXN2, CUBN, LRP4, ADAM17, CD34, BAMBI, SIL1, RPS19, CTDP1, TMEM231, TRIM8, KLK15, ERCC6, MYRIP, MYL3, MSMB, IBA57, GJB6, CATSPER2, PDE6B, BLVRB, EXT1, PNMA2, EDN1, CEP19, PTPN11, TMEM67, SPRY2, CFLAR, IMPG2, IFNAR1, GRIN2D, MMACHC, NACC1, LGI1, CEP97, TBL1XR1, CDKN1A, CRYM, NKX2-5, PXDN, SERPINC1, ESPNL, KCNMA1, TYMP, CLDN14, DENND2B, JOSD2, EBP, OCLN, LBX1, DNMT1, CYLD, WHRN, OPN1MW, CA8, MT-ND3, IRF2BPL, PGR, HNRNPK, CDKN2A, P2RY4, IL17RD, GLRX5, PPP2R5D, SP1, ERCC2, TOGARAM1, LOXHD1, KCNA4, HTR3A, IL22, HRH4, TMEM126A, MSH2, USP1, MYBPC3, ITGA8, ZEB1, SERPINB6, FEZF1, PICK1, USP15, HTR2C, SPTB, SOS2, EDNRB, TCTN1, ATXN1, SLC25A4, THBS1, ADAR, CTBP2, MIP, SMARCC1, FASLG, ADGRG3, RPIA, IGFBP2, CPLANE1, B9D1, MMP9, CYBB, PPIP5K2, TLR3, IDS, NADK2, CCR5, PIGQ, PDGFRA, REST, VRK1, KAT6B, KCNA2, JOSD1, DGUOK, ZNF423, NSUN3, CACNA1B, MEIS2, GRIA1, TRIOBP, JAK1, AQP3, CSTB, SLC26A4, RLBP1, CACNA1S, COA5, AARS1, TIMP3, GCH1, GLI2, MAK, MT-ND5, MT-ND4, KCND3, TCIRG1, DICER1, CD209, FLCN, HRAS, FH, NEU1, COL4A4, FGF19, GSTZ1, CACNA2D2, TUBA1A, SLC1A3, SNX14, CELF2, GCDH, SLC35A2, CIB1, TMEM63C, PCDH9, PAX6, INS, PLP1, COL3A1, PI4KA, PACS2, BRD4, HGS, TKFC, ATPAF1, MC1R, CNBP, CD164L2, NDUFS4, GUCA1B, ASIC3, ASS1, FOXP3, ELP4, ARL3, CXCL8, EGFLAM, FANCD2, DNAJC3, KMT2B, CACNA1G, SUCLA2, ATXN3, KCNV2, FANCM, PLCB4, NOTCH1, LRRC51, NYX, EXOSC8, SCUBE3, GDAP1, ACBD5, UGCG, GMPPB, IFT122, DNAJC14, C1QL1, TF, RUBCN, UCHL1, DALRD3, GYPC, PRKCG, CYP7B1, CDH1, ANK3, CHRNA9, TUG1, TFAM, FITM2, ABHD5, OTUD7B, NARS1, DHX37, MAP2K1, NEK2, PIK3CA, SLC16A1, PNPO, NEDD4L, ENO2, XPNPEP3, CLEC16A, MAP1A, GREB1L, MTIF2, ATOH7, PACS1, PRPH2, GATA2, GHRHR, CES1, TMEM237, OSTM1, TTN, WNT1, SLC26A1, POLR3A, TIMM17A, CA2, GNB5, MT-CYB, PRDX1, WDR48, CISD2, FGF13, ARID2, JAG1, COL11A1, MECR, NHERF1, RAB28, RFC1, NCF4, STXBP1, KCNN3, CALM3, ZC3H12A, NDUFB10, FGF20, DNAJB1, STAMBPL1, NF1, TJP2, MET, ECE1, MYO7A, NTNG2, PDGFRB, PTPRQ, TCOF1, P2RX7, SYNGAP1, MAPT, SCN1B, C10orf105, GDAP2, SUCLG1, SAMD9L, OAT, CIB2, IFNA1, PLAT, COL2A1, CA3, HID1, CD27, SPRED1, DACT1, TTC8, CRB1, FZD1, COMT, UCN, CTLA4, HIF1A, F2, MORC2, CASP9, GPR179, SLC2A1, DCAF17, SQSTM1, TMEM63A, PSMD12, MMP14, TBX20, CACNA1C, TLR2, FOXRED1, IFIH1, SNRNP200, HTT, SCRIB, PTPN22, NPTX1, CNGA3, SCN3B, CARS2, USH1C, NTF3, TIMM22, GBA2, GJD2, ILDR1, PDZD7, CRYAB, UBR3, NARS2, CHKA, GNAT1, HR, TAT, PTCHD1, MTR, JAK2, CYP17A1, RECK, RARS2, BUD23, RPGRIP1L, PRX, ALX4, TECTA, UBE3A, SLC19A2, OFD1, RARA, NDUFAF5, EPAS1, ERAP1, CALB2, OGDHL, IFNB1, WDPCP, B3GAT1, LRIG2, VLDLR, TUBA1B, AFG2A, TUBB4A, COL5A1, SLC29A3, ATXN7L1, AHSG, ADAM28, CYP1A2, TCTN2, PROK2, TKT, LGALS3, STX5, GRID1, AGTPBP1, PEMT, FCSK, FGFR4, SCG2, DHCR24, SLC16A7, XRCC4, SZT2, SETD2, CEP57, POLGARF, STAT4, RNASEH2B, YARS2, SNCA, FZR1, NTRK2, FANCB, MYO1C, ATXN7L2, IRF6, CTNNB1, FLNB, OSBPL2, TBL2, USP11, CLN5, BRCA2, UBE4B, BMP2, KRT5, GTF2H5, DNAJC30, SMAD4, CHP1, ACTL6B, HLA-B, INPP5F, PIGN, ADD3, ACTB, IRF2BP2, PET100, CHN1, POU3F3, ADM, NTF4, ARL13B, SLC39A8, TMEM35A, USH2A, SLC12A6, EGF, ABCA2, ZNF462, MT-ATP6, ATP4A, IFT57, AQP1, SRC, MN1, HLA-DRB1, CEACAM16, CBS, ATXN10, BSND, SLC18A3, MPV17, ANK1, DNAJC5, STRC, FUS, MBNL1, SOX6, CEMIP, HK1, OAS3, P2RY2, RYR2, BRIP1, IL23R, EIF2B2, CIB4, DNAJC19, GATA3, NTRK1, NRAS, PMP2, LAMA2, GRID2, METTL5, CDC50A, ABCA4, HPS1, HSPA8, TUBB, KCNA5, PRKN, CLTCL1, ERCC4, VEZT, PVALB, RET, DNAAF11, CX3CR1, RHO, HMX3, CPSF3, RS1, FBN2, ITGB4, GAS2L2, SCD5, KDM6A, RPL38, DSE, NPHP4, EPB41L1, IFT56, CYP2E1, TET2, ELP1, KCNJ10, GABRG2, DDB1, HSPE1, CFAP418, GCK, TFAP2A, SIX1, PDE6D, PLEKHG5, PCSK9, OTOA, FASTKD5, EIF4H, SLC25A46, VTN, ADRB1, ATPAF2, ANO10, HARS2, MYO1A, GTF2IRD1, CLRN2, SKP1, SRPX2, CLEC4M, PEX3, NSUN2, ANOS1, TNF, HSD17B10, TSPEAR, COQ2, NDP, HOMER2, ALB, SNAP25, RP9, RARB, PRKCZ, SCN3A, BMP1, MCRS1, TOE1, GMPPA, PRPF4, CS, FGFR3, TMEM132B, FAT1, CTNNA2, GATA4, PTCH1, ACE, CACNA2D4, LGALS4, CASP3, WNK3, CRKL, ITGB1, RORA, RNF216, IL10, FOXE3, KMT2C, WARS2, CLCC1, SMARCA2, CLIP2, VPS13B, CSF1R, ADRB2, TMC1, IARS2, OCRL, MYO1H, GABRA2, LNX1, MOCS2, HHEX, PMP22, PRTN3, SPEN, CSNK2A1, SERPINA3, MDK, REPS1, LIMK1, OTOL1, IL12A, GIPC1, PRKAA2, THOC1, CHD7, TPH2, AP3B2, TRPM4, CYP3A4, FA2H, RAD51C, PPOX, APTX, CACNA2D1, KIF1A, ALDH18A1, TRIM32, SLC39A14, CLCNKB, RHOD, GCG, ERBB2, IPO8, PRPF31, NDUFAF3, CHRNA10, USH1G, PACSIN2, SOCS1, WT1, CRP, NDUFA6, HESX1, CHST14, PDE1C, TIMCC, MRAS, SMURF1, THAP7, NTRK3, MAP2K2, NDUFAF4, RASA2, TMEM106B, PML, MCCC1, PPP3R1, CDC14A, DAG1, SAMHD1, XRCC2, BLOC1S3, POU4F3

Column: 41598_2025_96681_MOESM2_ESM.xls-Supplementary_Material_3-Supplementary_Material_3_Genes_associated_with_overlapping_effects_of_warfarin_drugs_and_vestibular_dysfunction; 41598_2025_96681_MOESM2_ESM.xls-Supplementary_Material_4-Supplementary_Material_4_Strength_of_association_for_overlapping_genes
Genes (31): MIF, CHRM2, KDM5C, BACE1, EGFR, CHRM1, AKT1, FGFR1, MAPK1, JAK1, PRKDC, LRRK2, BCL2A1, PTGS2, ASAH1, MAPK8, CASP3, KDR, SRC, CNR2, PDE1C, NOS2, PARP1, PTGS1, CHRM3, WNT3A, CFTR, EIF2AK3, JAK2, IMPDH2, IGF1R

Column: 41598_2025_96681_MOESM2_ESM.xls-Supplementary_Material_6-Unnamed_2
Genes (22): IGF1R, SRC, EIF2AK3, AKT1, FGFR1, JAK1, MAPK8, PTGS2, IMPDH2, LRRK2, NOS2, BCL2A1, BACE1, ASAH1, CASP3, CNR2, JAK2, MAPK1, PRKDC, MIF, PARP1, PTGS1
